Paper: PMC13709340
Gene lists read by software from the paper's tables and supplementary files (Rummagene). Names were converted to human gene symbols, whatever the organism studied; row order is not kept.

Column: v1.xml-Table_1-Primary_Mode_of_Inheritance
Genes (11): CNGA1 CRB1 CRX NR2E3 PDE6B PRPF3 PRPF31 PRPF8 PRPH2 RP1 RP2
